Paper: PMC8567138 (part 1 of 3)
Source: Rummagene, which extracts columns of genes from supplementary tables. Genes are given as human symbols even where the study used another organism, and not in the table's order.

Column: Table_2.xlsx-TOP0_4-Supplementary_Table_2_IGFBP3_5_7_co-expressed_genes_and_overlapped_genes_of_three_co-expression_groups
Caption: IGFBP7; 407 genes overlapped the three co-expression groups (Figure 4D, all genes listed in **Supplementary Table 2**)  IGFBP3/5/7 co-expressed genes and overlapping genes of three co-expression groups  Click here for additional data file
Genes (438): A2M, A4GALT, ACKR3, ACVR1, ACVRL1, ADAMTS12, ADAMTS2, ADAMTS4, ADAMTS5, ADAMTS7, ADGRA2, AEBP1, AFAP1L1, AKT3, ALDH1A3, ALKAL1, ANGPTL2, ANKH, ANOS1, ANTXR1, ANXA6, APBA2, ARHGAP31, ARID5A, ARL4C, ARMC9, ARMH4, ARSB, ARSI, ASPN, ATP10A, ATP8B2, AXL, AZIN2, BCL6B, BGN, BICC1, BMP6, BMP8A, BMPR2, C11orf96, C16orf46, C1R, C1S, C1orf198, C3orf80, C5AR1, CALHM2, CALHM5, CALU, CAVIN1, CCDC184, CCDC71L, CCDC74A, CCDC80, CCN2, CCN4, CD200, CD248, CD276, CDH11, CDK14, CDYL2, CERCAM, CHRD, CHST1, CHST11, CHST7, CHSY3, CLEC11A, CMTM3, CNNM2, CNPY4, COL10A1, COL11A1, COL12A1, COL16A1, COL18A1, COL1A1, COL1A2, COL3A1, COL4A1, COL4A2, COL5A1, COL5A2, COL6A2, COL6A3, COL8A1, COL8A2, COMP, CORIN, CPXM1, CPZ, CRISPLD1, CRISPLD2, CRMP1, CSDC2, CSGALNACT2, CST1, CST2, CTHRC1, CTSK, CTSL, CYBRD1, CYGB, DAB2, DACT1, DCHS1, DCN, DDR2, DENND5A, DEPP1, DIO2, DKK2, DKK3, DLC1, DLL4, DNAJB9, DOK5, DPYSL3, ECM2, EDNRA, EFEMP1, EFEMP2, EGR2, ELN, EMILIN1, ENOX1, ENTPD1, EPDR1, ERG, ETS1, EVA1B, EVC, EVC2, F2R, FAM180A, FAP, FBLN1, FBLN2, FBLN5, FBN1, FBXL7, FCGR2A, FCGR3A, FGD5, FGF7, FGFR1, FIBIN, FKBP7, FKBP9, FLT1, FLT4, FMNL3, FMOD, FN1, FNDC1, FOXC2, FOXO1, FOXS1, FRY, FSTL1, FSTL3, FZD1, FZD8, GABARAPL1, GADD45B, GAL3ST4, GALNT15, GARRE1, GAS1, GAS7, GASK1B, GEM, GFPT2, GGT5, GLI1, GLI2, GLIS2, GLT8D2, GNAI2, GNB4, GPC6, GPNMB, GPR176, GPR68, GPX8, GREM1, GUCY1A1, GUCY1B1, GXYLT2, HEG1, HEYL, HHIPL1, HIC1, HIP1, HLX, HMCN1, HOPX, HSD11B1, HTRA1, HTRA3, ID4, IGFBP3, IGFBP5, IGFBP7, IL1R1, INHBA, INHBB, ISLR, ISLR2, ISM1, ITGA11, ITGB5, ITGBL1, JAM3, KCND2, KCNE4, KIAA1755, KIRREL1, LAMA2, LAMA4, LAMC1, LAMP5, LATS2, LAYN, LBH, LEF1, LEPROT, LHFPL6, LMCD1, LOX, LOXL1, LOXL3, LRP12, LRRC17, LRRC32, LRRN4CL, LTBP1, LTBP2, LUM, LXN, LZTS1, MAF, MAGEH1, MAP1A, MARVELD1, MATN3, MC2R, MEDAG, MEIS3, MEX3B, MFAP2, MFAP5, MFGE8, MGP, MMP11, MMP14, MMP16, MMP19, MMP2, MN1, MOXD1, MRAS, MRC2, MSC, MSN, MSR1, MXRA5, MXRA8, MYH10, NALCN, NDN, NID2, NNMT, NOTCH3, NOX4, NR2F1, NREP, NRP1, NRP2, NTM, NTNG2, NUAK1, NUMBL, OLFML1, OLFML2B, OLFML3, OLR1, OXTR, P3H1, P3H3, P4HA3, PALM, PALM2AKAP2, PAM, PAMR1, PCDH12, PCDHGA12, PCDHGB6, PCOLCE, PDE1A, PDGFC, PDGFRB, PDLIM3, PDPN, PEA15, PHLDB1, PKD2, PLAT, PLBD2, PLEKHO2, PLOD2, PLPPR4, PLSCR4, PLXDC1, PLXDC2, PLXNC1, PLXND1, PMP22, PODN, PODNL1, POFUT4, POGLUT2, POSTN, PRDM6, PRELP, PRKD1, PRR16, PRRX1, PTGER3, PTGIS, PTHLH, PTPRM, PXDN, QKI, RAB31, RAB3IL1, RAI14, RARRES2, RASL12, RCBTB2, RCN3, RECK, RFTN1, RGS4, RNF144A, S1PR3, SCARF2, SCN1B, SDC2, SDS, SEPTIN4, SERPINE1, SERPINF1, SERPING1, SERPINH1, SFRP2, SFRP4, SGIP1, SH3PXD2A, SH3PXD2B, SH3RF3, SHISA2, SHISA4, SLC12A4, SLC16A4, SLC24A3, SLC2A3, SLC39A13, SLC6A6, SLIT2, SMOC2, SNAI2, SNED1, SPARC, SPOCK1, SPON2, SPSB1, SRPX2, ST6GALNAC5, ST6GALNAC6, STC1, SUGCT, SULF1, SYDE1, SYNDIG1, SYT11, TAFA5, TCF4, TCN2, TENM4, TGFB2, TGFB3, TGFBI, THBS1, THBS2, THBS3, THBS4, THEMIS2, THY1, TIE1, TIMP1, TIMP2, TIMP3, TMEM119, TMEM140, TMEM200B, TMEM204, TMEM47, TNFAIP6, TNFSF18, TNFSF4, TPM4, TSHZ3, TSPAN4, TSPAN9, TUBA1A, TWIST1, TXNDC15, UNC5B, VASH1, VASN, VAT1, VCAN, VEGFC, VGLL3, VIM, VSTM4, WBP1L, WNT2, WWC3, WWTR1, ZCCHC24, ZEB2, ZNF423, ZNF469, ZNF521

Column: Table_2.xlsx-TOP0_4-Unnamed_1
Genes (1988): A2M, A4GALT, AARD, AASS, ABCA1, ABCA6, ABCA8, ABCA9, ABCB1, ABCC9, ABI3, ABI3BP, ABL1, ABLIM3, ACACB, ACKR1, ACKR3, ACSS3, ACTA2, ACTC1, ACTG2, ACTN1, ACVR1, ACVRL1, ADA2, ADAM12, ADAM19, ADAM23, ADAM33, ADAMTS1, ADAMTS10, ADAMTS12, ADAMTS16, ADAMTS2, ADAMTS3, ADAMTS4, ADAMTS5, ADAMTS7, ADAMTS8, ADAMTS9, ADAMTSL1, ADAMTSL3, ADAMTSL4, ADAP2, ADARB1, ADCY2, ADCY4, ADCY5, ADCY9, ADCYAP1, ADCYAP1R1, ADD1, ADGRA2, ADGRB1, ADGRB3, ADGRD1, ADGRF5, ADGRL2, ADGRL4, ADH1B, ADHFE1, ADPRH, ADRB2, AEBP1, AFAP1, AFAP1L1, AFF3, AGPAT4, AGT, AGTR1, AHNAK, AHNAK2, AKAP12, AKAP6, AKT3, ALDH1A3, ALDH1L2, AMOTL1, AMPH, ANGPT1, ANGPTL1, ANGPTL2, ANGPTL7, ANK2, ANKDD1A, ANKRD33B, ANKRD35, ANKRD44, ANKRD50, ANKRD53, ANKRD6, ANKRD65, ANOS1, ANTXR1, ANTXR2, ANXA6, AOC3, AOX1, AP1M1, AP1S2, APBA1, APBA2, APBB1, APBB2, APCDD1L, APELA, APLNR, APOD, APOLD1, AR, ARB2A, ARHGAP1, ARHGAP10, ARHGAP15, ARHGAP20, ARHGAP22, ARHGAP23, ARHGAP24, ARHGAP25, ARHGAP28, ARHGAP29, ARHGAP30, ARHGAP31, ARHGAP6, ARHGEF10, ARHGEF15, ARHGEF17, ARHGEF25, ARHGEF26, ARHGEF6, ARID5A, ARID5B, ARK2C, ARL10, ARL4C, ARL4D, ARLN, ARMC9, ARMCX1, ARMCX2, ARMCX4, ARMH4, ARRDC3, ARSB, ARSI, ASAP3, ASB2, ASB5, ASPA, ASPN, ASXL3, ATF7, ATL1, ATP10A, ATP1A2, ATP1B2, ATP2B4, ATP6V1G2, ATP8B2, ATP8B4, ATXN1, AVPR1A, AVPR2, AXL, AZIN2, B3GNT9, BACE1, BACH2, BAG2, BARX1, BASP1, BCHE, BCL2, BCL6, BCL6B, BDKRB1, BEND5, BEND6, BEST1, BEX4, BGN, BHLHE22, BHMT2, BICC1, BMERB1, BMP6, BMP8A, BMPER, BMPR2, BMX, BNC2, BOC, BTBD19, BTK, C11orf96, C14orf132, C16orf86, C16orf89, C1QTNF1, C1QTNF2, C1QTNF3, C1QTNF4, C1QTNF7, C1R, C1RL, C1S, C1orf162, C1orf216, C1orf54, C3, C3AR1, C3orf18, C3orf70, C3orf80, C4A, C4B, C5AR1, C7, C8orf48, C8orf88, CA5B, CACNA1C, CACNA1H, CACNA2D1, CACNA2D3, CACNB2, CADM3, CALCOCO1, CALCRL, CALD1, CALHM2, CALHM5, CALU, CAMK1D, CAMK4, CAND2, CAP2, CARTPT, CASP12, CASQ2, CASS4, CAV1, CAVIN1, CAVIN2, CAVIN3, CBFA2T3, CBX6, CBX7, CC2D2A, CCDC102A, CCDC136, CCDC184, CCDC3, CCDC50, CCDC69, CCDC71L, CCDC8, CCDC80, CCDC89, CCIN, CCL11, CCL14, CCL19, CCL2, CCL21, CCM2L, CCN1, CCN2, CCN3, CCN4, CCN5, CCR1, CCR2, CCR4, CCSER2, CD109, CD163, CD1C, CD1D, CD1E, CD200, CD248, CD300LB, CD302, CD34, CD36, CD37, CD81, CD84, CD93, CD99L2, CDC42EP3, CDH11, CDH19, CDH23, CDH5, CDH6, CDK14, CDK15, CDK17, CDO1, CDON, CDYL2, CELF2, CEP112, CEP68, CEP85L, CERCAM, CFD, CFH, CFL2, CFP, CGNL1, CH25H, CHL1, CHN1, CHRD, CHRDL1, CHRDL2, CHRM2, CHRNA3, CHST1, CHST11, CHST15, CHST3, CHST7, CHSY1, CHSY3, CILP, CITED2, CLDN11, CLDN5, CLEC10A, CLEC11A, CLEC14A, CLEC1A, CLEC2B, CLEC3B, CLIC2, CLIC4, CLIP3, CLIP4, CLMP, CLSTN3, CMA1, CMKLR1, CMTM3, CMTM5, CMYA5, CNGA3, CNKSR2, CNN1, CNN3, CNPY4, CNR1, CNRIP1, CNTLN, CNTN1, CNTN2, CNTN4, CNTNAP1, CNTNAP3B, COL10A1, COL12A1, COL14A1, COL15A1, COL16A1, COL18A1, COL1A1, COL1A2, COL21A1, COL23A1, COL3A1, COL4A1, COL4A2, COL4A3, COL4A4, COL5A1, COL5A2, COL6A1, COL6A2, COL6A3, COL8A1, COL8A2, COLEC12, COLQ, COMP, COPZ2, CORIN, CORO2B, COX7A1, CPA3, CPE, CPEB1, CPED1, CPNE2, CPQ, CPT1C, CPXM1, CPXM2, CPZ, CREB3L2, CREBRF, CRIM1, CRISPLD1, CRISPLD2, CRLF1, CRMP1, CRTAC1, CRTAP, CRTC3, CRY2, CRYAB, CRYBB1, CRYBG3, CSDC2, CSF1, CSF1R, CSF2RB, CSGALNACT1, CSGALNACT2, CSPG4, CSRP1, CSRP2, CST2, CTDSP2, CTHRC1, CTIF, CTSF, CTSG, CTSK, CTSO, CXCL12, CXCR4, CYB5R3, CYBRD1, CYGB, CYLD, CYP1B1, CYP2U1, CYP7B1, CYRIA, CYS1, CYSLTR1, CYTH3, CYTH4, CYTL1, CYYR1, DAAM2, DAB2, DACT1, DACT3, DAPK3, DCHS1, DCLK1, DCLK2, DCN, DDR2, DENND2A, DENND2B, DENND5A, DEPP1, DES, DGKI, DHH, DIO2, DIP2C, DIPK1A, DIPK2B, DISC1, DIXDC1, DKK2, DKK3, DLC1, DLG2, DLG4, DMD, DMGDH, DMPK, DNAAF9, DNAJB4, DNAJB5, DNAJC18, DOCK10, DOCK11, DOCK2, DOCK4, DOCK8, DOK5, DOK6, DPEP2, DPT, DPYD, DPYSL2, DPYSL3, DPYSL4, DRP2, DSE, DSEL, DST, DTNA, DTX1, DTX3, DUSP1, DUSP26, DUSP3, DYNC2H1, DYNLT5, DYSF, DZIP1, EBF1, EBF2, EBF3, EBF4, ECM2, ECRG4, ECSCR, EDA2R, EDIL3, EDNRA, EDNRB, EFCC1, EFEMP1, EFEMP2, EFHD1, EFS, EGR2, EHD2, EHD3, EID1, EID3, EIF4E3, ELK3, ELL2, ELMO1, ELN, ELOVL4, ELOVL5, EMCN, EMILIN1, EML1, EMP3, ENG, ENOX1, ENPP2, ENTPD1, EOGT, EPAS1, EPB41L3, EPDR1, EPHA3, EPHA7, EPM2A, ERC1, ERG, ESAM, ESR1, ETS1, EVA1B, EVC, EVC2, EVI2A, EVI2B, EVL, EZH1, F13A1, F2R, F2RL2, F2RL3, F8, FABP4, FAM107A, FAM110B, FAM110D, FAM124A, FAM124B, FAM13B, FAM13C, FAM162B, FAM167B, FAM168A, FAM171B, FAM180A, FAM20A, FAM20C, FAM216B, FAM228B, FAM229B, FAM43B, FAM78A, FAP, FAT3, FAT4, FAXDC2, FBLN1, FBLN2, FBLN5, FBLN7, FBN1, FBXL22, FBXL5, FBXL7, FBXO31, FBXO32, FCER1A, FCGR2A, FCGR2B, FCGR2C, FCHSD2, FCN1, FER, FERMT2, FEZ1, FGD1, FGD5, FGF1, FGF10, FGF14, FGF2, FGF7, FGFR1, FGL2, FGR, FHL1, FHL3, FHL5, FHOD3, FIBIN, FIGN, FILIP1, FILIP1L, FKBP14, FKBP5, FKBP7, FLI1, FLNA, FLNC, FLRT2, FLT1, FLT3LG, FLT4, FMNL1, FMNL3, FMO1, FMO2, FMOD, FN1, FNBP1, FNDC1, FNDC5, FOXC2, FOXF1, FOXF2, FOXN3, FOXO1, FOXP2, FOXS1, FPR3, FREM1, FRMD4A, FRMD6, FRRS1L, FRY, FRZB, FSTL1, FSTL3, FTO, FXYD1, FXYD6, FYCO1, FYN, FZD1, FZD4, FZD7, FZD8, GAB1, GAB3, GABARAPL1, GADD45B, GAL3ST4, GALNT15, GALNT16, GALNT17, GAP43, GAPT, GARRE1, GAS1, GAS6, GAS7, GASK1A, GASK1B, GATA2, GDF10, GDF6, GEM, GFOD1, GFPT2, GFRA1, GFRA2, GGT5, GGTA1, GHR, GIMAP1, GIMAP4, GIMAP6, GIMAP7, GIMAP8, GIPC3, GIT2, GJA1, GJA4, GJA5, GJC1, GLI1, GLI2, GLI3, GLIPR1, GLIPR2, GLIS1, GLIS2, GLP2R, GLRB, GLT8D2, GNA12, GNAI1, GNAI2, GNAL, GNAO1, GNB4, GNG11, GNG2, GNG7, GPBAR1, GPC6, GPIHBP1, GPM6A, GPM6B, GPNMB, GPR135, GPR146, GPR155, GPR161, GPR162, GPR17, GPR176, GPR183, GPR20, GPR34, GPR4, GPR68, GPR88, GPRASP1, GPRASP2, GPX3, GPX7, GPX8, GREB1, GREM1, GREM2, GRIA1, GRID1, GRIK5, GSN, GSTM5, GUCY1A1, GUCY1A2, GUCY1B1, GXYLT2, GYPC, HACD4, HAND2, HAS1, HAS2, HCFC2, HCLS1, HDC, HDGFL3, HDX, HECTD2, HECW2, HEG1, HERC1, HEY2, HEYL, HGF, HHIP, HHIPL1, HIC1, HIGD1B, HIP1, HIPK3, HIVEP2, HLX, HMCN1, HMCN2, HOOK3, HOPX, HOXA4, HOXD8, HPGDS, HRC, HRH2, HS3ST3A1, HS3ST3B1, HSD11B1, HSD17B6, HSPA12A, HSPA12B, HSPA2, HSPB2, HSPB6, HSPB7, HSPB8, HSPG2, HTR2A, HTR7, HTRA1, HTRA3, HVCN1, HYAL2, ICAM2, ID4, IFFO1, IGDCC4, IGF1, IGFBP3, IGFBP4, IGFBP5, IGFBP6, IGFBP7, IGIP, IHO1, IKZF1, IL10RA, IL16, IL17B, IL1R1, IL33, IL34, IL3RA, IL6ST, IL7R, ILK, INAFM1, INAFM2, INHBA, INKA1, INKA2, INMT, INPP4A, INSYN1, IQSEC1, IQSEC3, IRAG1, IRF2BPL, IRS1, ISL1, ISLR, ISLR2, ISM1, ITGA1, ITGA11, ITGA4, ITGA5, ITGA7, ITGA8, ITGA9, ITGAM, ITGAV, ITGAX, ITGB1, ITGB2, ITGB3, ITGBL1, ITIH3, ITIH5, ITM2A, ITPKB, ITPR1, ITPRIP, ITPRIPL2, ITSN1, JAK3, JAKMIP2, JAM2, JAM3, JAML, JAZF1, JCAD, JDP2, JMY, JPH2, KANK2, KANK3, KATNAL1, KCNA5, KCNAB1, KCNB1, KCND1, KCND2, KCND3, KCNE4, KCNH2, KCNIP1, KCNJ8, KCNK12, KCNK2, KCNK3, KCNMA1, KCNMB1, KCNN3, KCNS2, KCNS3, KCNT2, KCTD10, KCTD12, KCTD15, KCTD7, KDR, KERA, KIAA0408, KIAA0825, KIAA1614, KIAA1755, KIF3C, KIRREL1, KIRREL3, KIT, KL, KLF10, KLF12, KLF17, KLF7, KLF8, KLF9, KLHDC8B, KLHL29, KLHL38, KLHL4, KLHL42, KLHL5, KLHL6, LAIR1, LAMA2, LAMA4, LAMB1, LAMB2, LAMC1, LAPTM5, LARP6, LATS2, LAYN, LBH, LCA5, LCN6, LDB2, LDB3, LDLRAD2, LDLRAD4, LDOC1, LEF1, LEPR, LEPROT, LGALS1, LGI2, LGI4, LHFPL2, LHFPL6, LHX6, LILRA1, LILRA2, LILRA5, LILRB1, LILRB3, LIMS2, LINGO3, LIX1L, LMCD1, LMO2, LMO3, LMOD1, LOX, LOXL1, LOXL3, LPAR1, LPAR4, LPP, LRCH2, LRFN5, LRP1, LRP12, LRRC17, LRRC18, LRRC25, LRRC32, LRRC4B, LRRC4C, LRRC70, LRRC8C, LRRK2, LRRN2, LRRN4CL, LSAMP, LSP1, LTBP1, LTBP2, LTBP3, LTBP4, LUM, LURAP1, LXN, LY86, LY96, LYL1, LYVE1, LZTS1, MAB21L1, MACF1, MAF, MAFB, MAGEE1, MAGEH1, MAGEL2, MAGI2, MAMDC2, MAMLD1, MAN1C1, MAP1A, MAP1B, MAP3K12, MAP3K20, MAP3K3, MAP4, MAP6, MAP7D1, MAP7D3, MAP9, MAPK10, MAPK11, MAPRE2, MARCHF2, MARVELD1, MAST4, MATN2, MCAM, MCC, MCTP1, MDFIC, MDGA1, MEDAG, MEF2A, MEF2C, MEF2D, MEIS1, MEIS3, MEOX1, MEOX2, METTL24, MEX3B, MFAP2, MFAP4, MFAP5, MFGE8, MFNG, MGAT1, MGP, MICAL2, MICU3, MID2, MILR1, MINDY2, MITF, MKX, MLNR, MMP14, MMP16, MMP19, MMP2, MMP23B, MMRN1, MMRN2, MN1, MNDA, MOB3A, MOXD1, MPDZ, MPEG1, MPPED2, MPRIP, MRAS, MRC2, MRGPRF, MS4A2, MS4A4A, MS4A4E, MS4A6A, MS4A7, MSC, MSN, MSR1, MSRB3, MTCL2, MUSK, MXRA5, MXRA7, MXRA8, MYADM, MYCT1, MYH10, MYH11, MYH9, MYL9, MYLK, MYO1F, MYO5A, MYO9A, MYO9B, MYOC, MYOCD, MYOM1, MYOZ3, MYRIP, NACAD, NACC2, NALCN, NAP1L2, NAP1L3, NAP1L5, NATD1, NAV1, NAV3, NBEA, NCALD, NCAM1, NCAM2, NCKAP1L, NCKAP5L, NCS1, NDN, NDST1, NECAB1, NEGR1, NEURL1B, NEXMIF, NEXN, NFASC, NFATC1, NFATC4, NFIA, NFIC, NFIX, NGF, NGFR, NHLRC4, NHSL2, NIBAN1, NID1, NID2, NIN, NIPSNAP3B, NISCH, NKAPL, NKX2-3, NKX3-2, NLGN1, NLGN2, NLGN3, NLRP1, NLRP3, NME1, NMUR1, NNAT, NNMT, NOD1, NOG, NOS3, NOTCH2, NOTCH3, NOTCH4, NOVA1, NOVA2, NOX4, NPAS3, NPAS4, NPR1, NPR2, NPR3, NPTX1, NPTXR, NR2F1, NR2F2, NR3C1, NR4A3, NREP, NRIP2, NRK, NRP1, NRP2, NRROS, NRXN1, NRXN2, NRXN3, NTM, NTN1, NTNG2, NTRK1, NTRK3, NUAK1, NUDT10, NUDT11, NUMBL, NXN, NXPE3, NXPH3, OGFRL1, OGN, OLFM1, OLFML1, OLFML2A, OLFML2B, OLFML3, OLR1, OMD, OSBPL5, OSMR, OSTM1, OTUD7A, P2RX7, P2RY14, P2RY8, P3H1, P3H3, P4HA3, PABPC4L, PABPC5, PALD1, PALLD, PALM, PALM2AKAP2, PALMD, PAM, PAMR1, PAPLN, PAPPA, PARD3B, PARVA, PARVG, PBX1, PBX3, PBXIP1, PCBP3, PCDH10, PCDH12, PCDH17, PCDH18, PCDH19, PCDH7, PCDH9, PCDHB10, PCDHB12, PCDHB15, PCDHB4, PCDHB7, PCDHGA11, PCDHGA12, PCDHGA2, PCDHGA3, PCDHGA4, PCDHGA5, PCDHGA6, PCDHGA9, PCDHGB6, PCDHGB7, PCDHGC3, PCNX1, PCOLCE, PDCD1LG2, PDE10A, PDE1A, PDE1B, PDE1C, PDE2A, PDE3A, PDE4B, PDE4D, PDE5A, PDE7B, PDE8B, PDGFC, PDGFRA, PDGFRB, PDGFRL, PDK4, PDLIM3, PDLIM4, PDLIM7, PDPN, PDZD2, PDZD4, PDZRN3, PDZRN4, PEA15, PEAK1, PEAK3, PEAR1, PECAM1, PEG3, PENK, PER1, PGM5, PGR, PHACTR1, PHC1, PHF21A, PHLDA3, PHLDB1, PHLDB2, PHYHIP, PI15, PI16, PIANP, PIEZO2, PIK3CD, PIK3CG, PIK3IP1, PIK3R5, PIK3R6, PINK1, PIP4K2A, PIP4P2, PIP5K1C, PITPNM2, PJA2, PKD1, PKD2, PKIA, PKIG, PKNOX2, PLA2G4C, PLA2G5, PLAC9, PLAT, PLBD2, PLCL1, PLD4, PLEKHG1, PLEKHG2, PLEKHO1, PLEKHO2, PLIN4, PLN, PLOD2, PLP1, PLPP1, PLPP3, PLPP7, PLPPR2, PLPPR4, PLSCR4, PLVAP, PLXDC1, PLXDC2, PLXNA4, PLXNC1, PLXND1, PMP2, PMP22, PNMA8A, PNMA8B, PNRC1, PODN, PODNL1, POFUT4, POGLUT2, POPDC1, POPDC2, POSTN, POU6F1, PPFIA2, PPM1F, PPM1K, PPM1M, PPP1R12A, PPP1R12B, PPP1R12C, PPP1R14A, PPP1R16B, PPP1R18, PPP1R3C, PRAM1, PRCD, PRCP, PRDM2, PRDM5, PRDM6, PRDM8, PRELP, PREX1, PREX2, PRG4, PRICKLE1, PRICKLE2, PRIMA1, PRKACB, PRKAR2B, PRKCB, PRKCH, PRKD1, PRKG1, PRKN, PRMT2, PRND, PRNP, PRPH2, PRR16, PRRX1, PRSS23, PRTG, PRUNE2, PRX, PSD, PSD3, PTCH1, PTCH2, PTGDR, PTGDS, PTGER1, PTGER3, PTGFR, PTGFRN, PTGIR, PTGIS, PTGS1, PTH1R, PTHLH, PTN, PTPN13, PTPN14, PTPN21, PTPN5, PTPRB, PTPRD, PTPRM, PTPRS, PTX3, PURA, PURG, PXDN, PYGM, PYGO1, QKI, RAB12, RAB23, RAB30, RAB31, RAB3IL1, RAB8B, RAB9B, RADIL, RAI14, RAI2, RAMP2, RAMP3, RARB, RARRES2, RASA3, RASD2, RASGRF2, RASGRP2, RASGRP4, RASIP1, RASL12, RASSF2, RASSF8, RBFOX2, RBM24, RBMS1, RBMS2, RBMS3, RBP5, RBP7, RBPMS, RBPMS2, RCAN1, RCAN2, RCBTB2, RCN3, RCSD1, RCVRN, RDX, RECK, REEP1, REEP2, RELN, REM1, RERG, RFLNB, RFTN1, RFTN2, RGL1, RGMA, RGMB, RGS1, RGS2, RGS4, RGS5, RGS7BP, RGS9, RHOB, RHOJ, RHOQ, RILPL1, RIMKLB, RIMS1, RIN3, RIPOR1, RIPOR2, RNASE6, RNF112, RNF122, RNF144A, RNF150, RNF152, RNF180, RNF217, RNLS, ROBO1, ROBO4, ROR2, RORA, RORB, RPS6KA2, RRAD, RSPO1, RSPO2, RSPO3, RTL3, RTL5, RTL8B, RTL8C, RTN1, RUNX1T1, RUSC2, S1PR1, S1PR2, S1PR3, SALL2, SAMD11, SAMD14, SAMD4A, SASH1, SASH3, SATB1, SCARA3, SCARA5, SCARF1, SCARF2, SCG2, SCHIP1, SCIMP, SCN1B, SCN2B, SCN4B, SCN7A, SCRG1, SCUBE1, SCUBE2, SDC2, SDC3, SDK1, SDS, SEC23A, SELE, SELENOM, SELL, SELP, SEMA3G, SEMA4C, SEMA5B, SEMA6B, SEMA6C, SEMA6D, SEPTIN4, SEPTIN5, SEPTIN6, SERINC1, SERPINE1, SERPINE2, SERPINF1, SERPING1, SESN3, SETBP1, SETD7, SFMBT2, SFRP1, SFRP2, SFRP4, SGCA, SGCB, SGCD, SGCE, SGIP1, SGTB, SH2B3, SH2D3C, SH3BGRL, SH3BP5, SH3PXD2A, SH3PXD2B, SH3RF3, SHANK1, SHANK3, SHC4, SHE, SHISA3, SHISA4, SHISAL1, SHROOM4, SIGLEC6, SIN3B, SIRPA, SIRPB2, SIX2, SKI, SLA, SLC12A4, SLC16A2, SLC16A7, SLC22A17, SLC24A3, SLC2A3, SLC2A4, SLC35F1, SLC36A1, SLC39A13, SLC45A1, SLC8A1, SLC9A9, SLCO1C1, SLCO2A1, SLFN11, SLIT2, SLIT3, SLITRK5, SMAD9, SMARCA2, SMARCD3, SMG6, SMIM10, SMIM3, SMO, SMOC2, SMPD1, SMTN, SMYD1, SNAI2, SNCA, SNED1, SNRK, SNRPN, SNTB2, SNURF, SNX18, SNX29, SOBP, SOCS5, SOD3, SORBS1, SORCS1, SORCS2, SOX17, SOX18, SOX5, SPARC, SPARCL1, SPART, SPEG, SPI1, SPOCK1, SPON1, SPON2, SPRY1, SPSB1, SRGN, SRL, SRPX, SRPX2, SSBP2, SSC5D, SSH1, SSPN, ST3GAL3, ST6GAL2, ST6GALNAC5, ST6GALNAC6, ST8SIA1, ST8SIA4, STAB1, STARD13, STARD8, STARD9, STAT5A, STAT5B, STC1, STEAP4, STING1, STK10, STMN2, STOM, STON1, STON1-GTF2A1L, STUM, STX11, STX2, SUFU, SULF1, SULT1C4, SUN2, SUSD5, SUSD6, SV2A, SV2B, SVEP1, SVIL, SWAP70, SYDE1, SYNC, SYNDIG1, SYNE1, SYNE3, SYNGAP1, SYNM, SYNPO, SYNPO2, SYPL2, SYT11, SYT15, TACC1, TACR1, TACR2, TAFA5, TAGAP, TAGLN, TAL1, TAMALIN, TASL, TBC1D1, TBC1D19, TBC1D2B, TBC1D9, TBCEL, TBX2, TBXA2R, TCEAL2, TCEAL3, TCEAL5, TCEAL7, TCF21, TCF4, TCF7L1, TCN2, TCP11L1, TDRD10, TDRP, TEAD1, TECPR2, TECTA, TEK, TENM3, TENM4, TFPI2, TGFB1, TGFB1I1, TGFB2, TGFB3, TGFBI, TGFBR1, TGFBR2, TGFBR3, THBD, THBS1, THBS2, THBS3, THBS4, THEMIS2, THSD1, THSD4, THSD7A, THSD7B, THY1, TICAM2, TIE1, TIMP1, TIMP2, TIMP3, TIPE3, TLE4, TLL1, TLN1, TLR1, TLR4, TLR7, TM6SF1, TMCC2, TMEM100, TMEM119, TMEM121, TMEM130, TMEM132E, TMEM140, TMEM200B, TMEM200C, TMEM204, TMEM240, TMEM252, TMEM255A, TMEM255B, TMEM273, TMEM35A, TMEM43, TMEM47, TMEM59L, TMEM71, TMEM88, TMOD1, TMOD2, TMTC1, TNC, TNFSF12, TNFSF4, TNFSF8, TNN, TNRC6C, TNS1, TNS2, TNXB, TOR1AIP1, TOX, TOX2, TPBGL, TPM1, TPM2, TPO, TPSAB1, TPSB2, TPST1, TRABD2B, TRAK2, TRAM1L1, TRAM2, TRANK1, TREM2, TRIL, TRIM22, TRIM23, TRIM6, TRIM9, TRO, TRPC1, TRPC3, TRPC4, TRPC6, TRPS1, TSC22D3, TSHZ1, TSHZ2, TSHZ3, TSPAN11, TSPAN18, TSPAN2, TSPAN4, TSPAN9, TSPYL2, TSPYL5, TTBK2, TTC28, TTC7B, TTLL11, TTLL7, TTYH2, TUB, TUBA1A, TUBB6, TUSC3, TWIST1, TWIST2, TWSG1, TXLNB, TXNDC15, TXNIP, TYRP1, UBE2E2, UCHL1, ULK2, UNC5C, USHBP1, USP51, UTRN, VAMP2, VAMP5, VASH1, VASN, VAT1L, VCAM1, VCAN, VCL, VEGFC, VEGFD, VENTX, VGLL3, VIM, VIP, VIPR2, VPS35L, VSTM4, VWF, WAS, WASF2, WASF3, WBP1L, WDFY4, WDR86, WFDC1, WIPF1, WLS, WNT2B, WNT9A, WNT9B, WSCD1, WTIP, WWC2, WWC3, WWTR1, XYLT1, YPEL4, ZBTB16, ZBTB20, ZBTB4, ZBTB47, ZCCHC18, ZCCHC24, ZDBF2, ZDHHC15, ZEB1, ZEB2, ZFHX3, ZFHX4, ZFP28, ZFP92, ZFPM2, ZFYVE1, ZIK1, ZKSCAN7, ZMIZ1, ZNF135, ZNF154, ZNF25, ZNF331, ZNF333, ZNF354C, ZNF362, ZNF366, ZNF385B, ZNF385D, ZNF423, ZNF436, ZNF454, ZNF467, ZNF469, ZNF471, ZNF483, ZNF521, ZNF532, ZNF568, ZNF570, ZNF582, ZNF626, ZNF660, ZNF662, ZNF667, ZNF671, ZNF677, ZNF71, ZNF835, ZNF843, ZNF853, ZSCAN18, ZYX
